Paper: PMC9019728
Gene lists read by software from the paper's tables and supplementary files (Rummagene). Names were converted to human gene symbols, whatever the organism studied; row order is not kept.

Column: fmicb-13-860024.nxml--Gene_symbol
Caption: bait protein. Finally, six binding proteins were identified, and their information is listed in **Table 1**  List of coding genes of putative interacting proteins of CrPrp19 identified by yeast two-hybrid assaySMCHypothetical proteinNUDT7PXMP2PSATPPase
Genes (5): DYM, NUDT7, PPA1, PSAT1, PXMP2
